Paper: PMC4099940
Gene lists read by software from the paper's tables and supplementary files (Rummagene). Names were converted to human gene symbols, whatever the organism studied; row order is not kept.

Column: fonc-04-00182.nxml--Biomarkers
Caption: be generally associated with specific NSCLC subtypes and/or clinical profile (i.e., smokers versus non-smokers) (**1**)  Summary of the clinical characteristics, common genetic abnormalities and respective targeting agents of the main NSCLC biomarkersEGFRALKHER2/ERBB2ROS1RETKRASBRAFNRASFGFR1PTENDDR2MAP2K1/MEK1PIK3CAAKT1MET
Genes (13): MET, DDR2, PTEN, RET, FGFR1, NRAS, PIK3CA, EGFR, AKT1, ALK, KRAS, ROS1, BRAF
